Gene lists read by software from the paper's tables and supplementary files (Rummagene). Names were converted to human gene symbols, whatever the organism studied; row order is not kept.

Genes (11): CLN3, CLN5, CLN6, CLN8, CTSD, CTSF, DNAJC5, GRN, MFSD8, PPT1, TPP1
Column: NIHMS1526508-supplement-1.xlsx-Tabelle1-Table_S1_Known_genes_for_neuronal_ceroid_lipofuscinoses_in_human_and_veterinary_medicine
Caption: DNA sequence variants that underlie the NCLs occur in at least 13 genes [2] (**Table S1**)

Genes (13): ATP13A2, CLN3, CLN5, CLN6, CLN8, CTSD, CTSF, DNAJC5, GRN, KCTD7, MFSD8, PPT1, TPP1
Column: NIHMS1526508-supplement-1.xlsx-Tabelle1-Unnamed_3
Caption: DNA sequence variants that underlie the NCLs occur in at least 13 genes [2] (**Table S1**)

Paper: PMC6548654
